Source: Rummagene, which extracts columns of genes from supplementary tables. Genes are given as human symbols even where the study used another organism, and not in the table's order.

Genes (5): C3 C4A C5 C6 C7
Column: sj-docx-1-gsj-10.1177_2192568221996310.docx-1-LEVEL
Caption: Supplemental Material, sj-docx-1-gsj-10.1177_2192568221996310 - Subaxial Cervical Pedicular Screw Insertion via the Nonanatomic Axis: Identification of Entry Point and Trajectory Based on a Radiographic Study and Workshop  Click here for additional data file

Paper: PMC9972273
